Paper: PMC11772773
Gene lists read by software from the paper's tables and supplementary files (Rummagene). Names were converted to human gene symbols, whatever the organism studied; row order is not kept.

Column: 41598_2025_87089_MOESM2_ESM.docx-0-Gene_name
Genes (15): APOL3, ATP8A2, BCAT1, CES4A, CTSH, DKK1, ENPP2, ID1, KCNMA1, PDGFD, PI4K2A, PTPRR, SLC16A1, VEGFD, ZFYVE28

Column: 41598_2025_87089_MOESM2_ESM.docx-2-Gene
Genes (25): ACACA, ACOX1, ACSL1, ACSS2, BTN1A1, CD36, CPT1A, DGAT1, EGFR, ELOVL6, FABP3, FASN, GAPDH, GPAM, GPAT4, LIPE, LPIN1, PI4K2A, PNPLA2, PPARA, PPARD, PPARG, SCD, SREBF1, XDH
